Gene lists read by software from the paper's tables and supplementary files (Rummagene). Names were converted to human gene symbols, whatever the organism studied; row order is not kept.

Genes (5): GAPDH, FASN, PEMT, DGAT1, ACOX1
Column: foods-14-02504.nxml-Table_1-Gene

Paper: PMC12294437
